Paper: PMC8841817
Gene lists read by software from the paper's tables and supplementary files (Rummagene). Names were converted to human gene symbols, whatever the organism studied; row order is not kept.

Column: fgene-12-635904.nxml--Unnamed_1
Caption: In **Table 3**  IPA generated regulatory effect analysis for male and female zebrafish brain proteome induced by hypoxia following recoveryRegulatorsHAND1,THRBMYCNFE2L2OTX2HAND1Gm21596/Hmgb1,PIK3R1,THRBMKNK1PIK3R1Gm21596/Hmgb1
Genes (32): BTNL2 CHADL CSF2 DICER1 DNMT3A DNMT3B EGFR EGR3 HAND1 HIF1A HNF4A HOXD10 IL1B INSR KDM5A LEPR MAT1A MKNK1 MYB MYC NFE2L2 OTX2 PIK3R1 PTPN1 RB1 SATB1 SRF STAT6 THRB TSC2 UCHL1 ZNF106

Column: fgene-12-635904.nxml--Unnamed_2
Genes (6): HAND1 MKNK1 MYC NFE2L2 OTX2 PIK3R1
